Gene lists read by software from the paper's tables and supplementary files (Rummagene). Names were converted to human gene symbols, whatever the organism studied; row order is not kept.

Genes (29): C2, CCL2, CCL7, CD200R1, CDCP1, CX3CL1, CXCL8, DRAXIN, EZR, FETUB, HGF, ICAM1, IGFBP3, IL12B, IL6, KIT, KITLG, KYNU, LIF, LTBP2, MATN3, MSTN, NTRK2, NTRK3, TIMP1, TNFRSF11B, TNFRSF12A, TNR, UNC5C
Column: ijms-23-09161.nxml--Short_Name
Caption: regression approach with the cross-validation described previously. Results are shown in Figure 5a and **Table 4**  Summary of biomarkers emerging from the correlation discovery analysesCX3CL1CD200R1C2CDCP1DRAXINEZRFETUBGDNFR-α 3GDF8HGFIGFBP3ICAM1IL12IL12BIL6IL8KITKYNULTBP2LIFMATN3MCP1MCP3UNC5CNrCAMNTRK2NTRK3OPGSCFTNRTIMP-1TNFSF11 or TRANCE, RANKL, OPGLTNFRSF12Aα2-MRAP

Paper: PMC9409308
